Gene lists read by software from the paper's tables and supplementary files (Rummagene). Names were converted to human gene symbols, whatever the organism studied; row order is not kept.

Genes (11): FAS, IGFBP3, MYC, GADD45A, TRAF4, SFN, ACTA2, PCNA, MUC2, CDKN1A, XRCC5
Column: 1471-2105-6-12.nxml--Primary_Symbol
Caption: the number of occurrences of those terms. The results that are summarized in table **2**  Comparative analysis of literature mining tools. Eleven known p53 target genes were analyzed using five methods. The numbers represent the number of reoccurrences of each gene with the term "P53"CDKN1AGADD45ASFNIGFBP3TNFRSF6MUC2MYCPCNAACTA2XRCC5TRAF4

Paper: PMC547913
